Paper: PMC9781665
Source: Rummagene, which extracts columns of genes from supplementary tables. Genes are given as human symbols even where the study used another organism, and not in the table's order.

Column: viruses-14-02616.nxml--Unnamed_0
Genes (17): IL5, IL6, CCL11, CXCL1, CCL5, TSLP, CXCL10, IL2, CXCL3, CCL2, CCL3, CCL20, CCL4, IL13, CXCL5, CCL24, CXCL8
